Gene lists read by software from the paper's tables and supplementary files (Rummagene). Names were converted to human gene symbols, whatever the organism studied; row order is not kept.

Genes (190): TMPRSS4, IFI44L, SOCS3, CSF3, PIEZO2, PLEKHO1, CAPN13, TNFRSF1B, RHOU, TLR1, DLL1, HELZ2, CLEC7A, IFITM1, CD177, FGFBP1, SCGB1A1, ARHGEF26, IFIH1, TAGLN2, IL2RG, LCP2, CCND1, IRF7, VGLL3, CSF2RB, IGFBP3, VCAN, ISG15, SLC44A5, MFSD2A, SERPINB8, MMP25, TFEC, ASB13, PLEKHG1, STAB1, MTHFD2, SERP1, LRP10, IFITM3, FPR1, DHFR, GNG2, SAA2, GCNT3, OAS1, NBEAL1, ADGRE5, TIPRL, TOB1, LRRK2, IRAK3, RADX, ARF3, SNTB1, SLA, CFAP276, NHERF2, FUT3, GDA, SP140, EHD4, HELB, ZNF69, HEATR5A, TEF, BRI3, SAA1, SOX4, ATP2B1, SMTNL1, INF2, RGS2, RORC, LPCAT1, TAP2, ANKRD36C, EFEMP1, ATP10B, ASPM, ITPR1, STOM, LYN, RAB20, BCL2L15, TIMP1, ANLN, IFIT2, HERC5, SAT1, POU2AF1, MYO19, AP2B1, ARMH4, SAMD9, SERPINB2, SLC7A11, A4GALT, CAMK2D, AOAH, F5, OAS3, PTGFR, EFHD1, GSTA2, UTP14A, ZNF382, CLU, PARP9, LAP3, TOP2A, ARL11, EPDR1, CSF3R, ARHGEF17, PARP14, TP53INP2, SLC5A8, IFIT3, KLF7, IFI6, MYO1G, TNC, CXCL6, ACADM, CEACAM6, CIMIP6, TTC39A, KCNJ15, CACNA1H, SLC2A3, PRKAR2B, ADGRF1, BCL3, MX2, THSD4, AGPAT4, DNAJB11, FOXN3, RCC2, SRPX2, FKBP1A, SCARA3, ZC3H12A, LOC400499, MUC4, SLC36A1, DOC2B, MX1, SGTB, PLK4, ADGRE2, DDX60L, LRG1, CREB5, KCNA1, BST2, IFI27, NEDD4L, CLDN7, PHF8, CDC20B, NAMPT, MGAM, RASSF2, LRP2, THEMIS2, ARX, SLC9A3, ADAM19, FLNB, STIL, LCN2, ACADSB, PRF1, TTC34, IL1RN, XAF1, CD55, GIMAP8, NOS2, FYB1, FHOD3, CEACAM5, TNFSF14, MXD1, HERC6, OAS2, MUC13
Column: mmc2.csv--Gene_symbol; mmc2.csv--Ensembl_Transcript_ID
Caption: had a downregulation of 146 genes and an upregulation of 55 genes, detailed in **Table S3**  Table S3. List of Genes Differentially Regulated in PsA+ Subjects with Respect to CF StatusA positive-fold change indicates upregulated in CF+ versus CF− referents. (Related to Figure 1)

Paper: PMC7402593
